Gene lists read by software from the paper's tables and supplementary files (Rummagene). Names were converted to human gene symbols, whatever the organism studied; row order is not kept.

Genes (163): ABCC2, ADAMTS2, ADRA2A, AKR1C4, ANKRD44, ANKRD65, APBB1IP, ARAP3, ARK2C, ATP6V0A4, ATP7B, BTNL8, BTNL9, CA8, CACNA1E, CALHM2, CAMK1D, CAPN13, CCDC33, CDH2, CDH5, CDIP1, CDX2, CFAP95, CHST11, CLDN10, CNTN1, CRISP3, CTTNBP2, DDO, DSCAML1, ECM1, EDA, EMX2, ENTPD3, EPB41L3, FBLN2, FER1L6, FGD5, FGF12, FILIP1, FLI1, FLRT2, FOLR1, FSIP1, FXYD2, FXYD6, FXYD6-FXYD2, FZD1, FZD10, GATA3, GATA4, GCNT2, GIMAP2, GLUD2, GP2, GRAP, HDGFL3, HECW2, HMX2, HOXB2, HOXB3, HOXB4, HOXB5, HOXB6, HOXC4, HPGD, HRH1, IGF1, ISL1, JPH2, KCND3, KCNH3, KCNJ12, KCNU1, KCTD8, KLK5, KLK7, L3MBTL4, LMO2, LOXL2, LOXL4, LPAR6, LYPD6B, MAP7D2, MATN2, MB, MFAP5, MILR1, MMP7, MOCS1, MOGAT1, MUC6, MX2, NALF1, NEU4, NPFFR2, NR1I2, PADI1, PALMD, PDLIM4, PGF, PIWIL1, PKIA, PNLDC1, PPBP, PPP1R14D, PPP2R2B, PSCA, PTGFR, PTK7, PTPRS, PURG, RARRES2, RASL11A, RBP1, REG1A, RERG, RGS11, RIMKLB, RPE65, RTN1, RTN2, SCN8A, SEC14L4, SERPINA6, SGSH, SHISA2, SHISA6, SKAP1, SLAMF7, SLC15A3, SLC19A3, SLC1A7, SLC26A11, SLC38A5, SLC52A3, SLC5A10, SLC9A4, SOX13, SPOCK3, ST6GALNAC3, ST8SIA3, STOX2, TCN1, TDRD1, THBS2, TMEM150B, TMEM273, TMPRSS13, TNFRSF1B, TNFSF11, TRPV2, TSLP, UBXN10, UGT1A10, UGT1A6, UNC93A, VIL1, VIPR1, WIPF3, WNK2, ZIC1
Column: HEP-73-247-s004.xlsx-GBD_vs_CBD_Organoids-ENSG_ID; HEP-73-247-s004.xlsx-GBD_vs_CBD_Organoids-Gene_name
Caption: GO terms involved in secretion, transport, and metabolic processes (Fig. 4D and Supporting Fig. **S7**)  File S7  Click here for additional data file

Genes (490): ACOT1, ACSM3, ACSS1, ACSS2, ACVR2B, ADNP, ADRA2A, AFAP1, AFAP1L1, AGR3, AK7, ALDH7A1, ALMS1, ANGPT2, APCDD1, APEX1, APP, AQP1, AQP4, ARHGAP35, ARHGAP39, ARHGEF28, ARHGEF4, ARID5B, ARL4C, ARSB, ASCL2, ASPM, ATG16L2, ATM, ATP11A, ATR, ATRX, ATXN10, AXIN2, BAG2, BCKDHA, BCKDHB, BCL11A, BCL11B, BCL2, BCL7A, BLNK, BPHL, BRCA2, BRD8, CA12, CABCOCO1, CACHD1, CBX2, CBX6, CC2D2A, CCDC18, CCNB1, CD320, CD44, CDC42EP1, CDCA5, CDCA7, CDK4, CDK6, CDO1, CENPF, CEP192, CERS6, CES1, CFAP100, CGNL1, CHAMP1, CHCHD6, CHEK1, CHEK2, CIBAR1, CIITA, CITED4, CKAP2, CLCA1, CLCA2, CLCA4, CLIC4, CLIC6, CLU, CNN3, CPN1, CPQ, CPS1, CROCC, CSAD, CSNK1E, CSTPP1, CTTNBP2, CYP2E1, DACH1, DAPK2, DCT, DCTD, DDB2, DDO, DKC1, DMPK, DNAJC9, DOCK11, DPYSL5, DTD1, DTL, DTX4, DYNC2H1, EFNA4, EHF, ELL3, ELMO1, EMP2, ENGASE, ENPP1, ENTREP3, EPHA4, EPHB2, EPHB3, ERI1, ERI2, ESAM, ESCO2, ESRRG, ETV6, EVL, FADS1, FAM120C, FAM13A, FAM171A1, FAM216A, FARP1, FBXO21, FGD1, FGFR4, FHDC1, FHIT, FHL2, FLNA, FLOT2, FMNL2, FOXP4, FRAS1, FSTL1, FTO, FZD2, FZD7, GABBR1, GAS6, GINS1, GINS4, GKAP1, GLRX, GPER1, GPLD1, GPRASP3, GRAMD1A, GRB7, GREB1, GRK3, GTF2I, HAUS4, HELLS, HES1, HIRIP3, HK2, HMBOX1, HMGA1, HMGA2, HMGB3, HMGCS2, HMGN1, HUNK, ICE2, IFFO2, IFITM2, IFITM3, IFT122, IL17RD, ILF3, IMMP2L, IMPDH2, INCENP, INSR, IRF2BP2, IRS1, ISG20L2, ISYNA1, ITGA1, IVD, KANK1, KCNE3, KCNQ1, KIF12, KIF20A, KLHL24, KLHL8, KRT23, L3MBTL3, LANCL1, LARGE1, LCP1, LECT2, LGR5, LHPP, LIMK2, LIPT2, LPAR6, LRIG1, LYPLAL1, LYSMD2, LZTS2, MACROD1, MAGED1, MAN2A2, MARCKSL1, MARVELD1, MBP, MCC, MCM2, MCM3, MCM4, MCM5, MCM6, MCM7, MCM8, MDN1, MECOM, MECP2, METTL15, MEX3A, MFGE8, MGA, MIF, MIS18BP1, MLH3, MLXIP, MPP3, MPZL1, MPZL3, MRTFB, MSH2, MSI1, MTUS1, MYC, MYCBP2, MYCL, MYO1B, NAP1L1, NAPEPLD, NAV1, NCOR2, NEIL1, NEMP1, NFIA, NFIB, NFIC, NGEF, NHP2, NME4, NMRAL1, NOD1, NOTCH1, NOXA1, NR2E3, NRG4, NRM, NRN1, NRTN, NSD2, NSMF, NT5C3B, NUBPL, NUP210, NUSAP1, OBI1, OLFM4, PAICS, PALB2, PBLD, PBX1, PCDH8, PCK2, PDE3B, PDE8B, PDGFA, PDP1, PDS5B, PDXK, PELI2, PHC1, PHF20, PHF6, PHGDH, PHLDB2, PHLPP1, PICALM, PIERCE2, PKIG, PLA2G4A, PLCE1, PLEKHB1, PLPP3, PLSCR3, PLXNB1, PNPLA7, POGK, POGLUT1, POLA2, POLE, POLI, POLR1A, POLR1E, POU2F1, PPAT, PPM1F, PPP1R1B, PPP1R9A, PRELP, PRKACB, PRKD3, PROM1, PRPF40B, PRSS23, PSD3, PSIP1, PSRC1, PTPRM, PTPRO, PTPRS, RAD50, RAD51B, RASA3, RASL11B, RASSF4, RASSF5, RBM38, RCCD1, RDH16, RGCC, RGMB, RGS12, RHBDF1, RHOBTB3, RIDA, RNF2, RNF32, RNF43, RPA2, RPRD1A, RRP1B, RTN4, S100PBP, SCML4, SCN2B, SDSL, SEMA3B, SEMA7A, SEPTIN6, SESN3, SFRP5, SGK1, SHISA2, SINHCAF, SIPA1L1, SLC12A2, SLC14A1, SLC16A13, SLC19A2, SLC1A3, SLC23A3, SLC25A4, SLC27A1, SLC39A10, SLC44A2, SLCO3A1, SMAD5, SMARCD3, SMO, SMOC2, SMPX, SNTB2, SNX10, SOAT1, SORBS2, SORCS2, SOX4, SOX9, SP5, SPATA13, SPATA24, SPICE1, SPIDR, SPIN1, SRL, STK39, STMN1, SUN2, SURF2, SYCN, TBC1D19, TBC1D4, TBC1D9, TCAF1, TCAF2, TCF7, TEAD2, TEX9, TFPI, TGIF1, TGIF2, THUMPD2, TIA1, TIAM1, TIFA, TIMELESS, TIPE1, TLE3, TLR2, TMEM131L, TMEM132A, TMEM237, TMEM9, TMX4, TNFRSF19, TNFSF10, TNS3, TNS4, TP53BP1, TRIM24, TRIM28, TRIM32, TRIM37, TRIM44, TRIT1, TSPAN5, TTC21B, TTC23, TTK, TTPA, TUBB2B, TXNDC16, UHRF2, UNG, UROD, UTRN, VDR, VGLL4, VNN1, WDR35, WDR55, WDR90, WEE1, WWP1, WWTR1, XPC, XRCC5, XXYLT1, YAP1, ZBTB12, ZBTB25, ZBTB38, ZC3HAV1L, ZFHX3, ZFP90, ZMYM1, ZMYM2, ZMYM3, ZMYM4, ZNF12, ZNF22, ZNF24, ZNF280C, ZNF280D, ZNF292, ZNF318, ZNF346, ZNF397, ZNF451, ZNF462, ZNF48, ZNF496, ZNF503, ZNF512, ZNF566, ZNF618, ZNF629, ZNF704, ZNF740, ZNRF3, ZRANB3
Column: HEP-73-247-s002.xlsx-ISC_Signature_List-ENSG_ID
Caption: expressed in intestinal stem cells and liver progenitor cells (Supporting Fig. S6E; Supporting File **S5**)  File S5  Click here for additional data file

Genes (492): ACOT1, ACSM3, ACSS1, ACSS2, ACVR2B, ADNP, ADRA2A, AFAP1, AFAP1L1, AGR3, AK7, ALDH7A1, ALMS1, ANGPT2, APCDD1, APEX1, APP, AQP1, AQP4, ARHGAP35, ARHGAP39, ARHGEF28, ARHGEF4, ARID5B, ARL4C, ARSB, ASCL2, ASPM, ATG16L2, ATM, ATP11A, ATR, ATRX, ATXN10, AXIN2, BAG2, BCKDHA, BCKDHB, BCL11A, BCL11B, BCL2, BCL7A, BLNK, BPHL, BRCA2, BRD8, CA12, CABCOCO1, CACHD1, CBX2, CBX6, CC2D2A, CCDC18, CCNB1, CD320, CD44, CDC42EP1, CDCA5, CDCA7, CDK4, CDK6, CDO1, CENPF, CEP192, CERS6, CES1, CFAP100, CGNL1, CHAMP1, CHCHD6, CHEK1, CHEK2, CIBAR1, CIITA, CITED4, CKAP2, CLCA1, CLCA2, CLCA4, CLIC4, CLIC6, CLU, CNN3, CPN1, CPQ, CPS1, CROCC, CSAD, CSNK1E, CSTPP1, CTTNBP2, CYP2E1, DACH1, DAPK2, DCT, DCTD, DDB2, DDO, DKC1, DMPK, DNAJC9, DOCK11, DPYSL5, DTD1, DTL, DTX4, DYNC2H1, EFNA4, EHF, ELL3, ELMO1, EMP2, ENGASE, ENPP1, ENTREP3, EPHA4, EPHB2, EPHB3, ERI1, ERI2, ESAM, ESCO2, ESRRG, ETV6, EVL, FADS1, FAM120C, FAM13A, FAM171A1, FAM216A, FARP1, FBXO21, FGD1, FGFR4, FHDC1, FHIT, FHL2, FLNA, FLOT2, FMNL2, FOXP4, FRAS1, FSTL1, FTO, FZD2, FZD7, GABBR1, GAS6, GINS1, GINS4, GKAP1, GLRX, GPER1, GPLD1, GPRASP3, GRAMD1A, GRB7, GREB1, GRK3, GTF2I, HAUS4, HELLS, HES1, HIRIP3, HK2, HMBOX1, HMGA1, HMGA2, HMGB3, HMGCS2, HMGN1, HUNK, ICE2, IFFO2, IFITM2, IFITM3, IFT122, IL17RD, ILF3, IMMP2L, IMPDH2, INCENP, INSR, IRF2BP2, IRS1, ISG20L2, ISYNA1, ITGA1, IVD, KANK1, KCNE3, KCNQ1, KIF12, KIF20A, KLHL23, KLHL24, KLHL8, KRT23, L3MBTL3, LANCL1, LARGE1, LCP1, LECT2, LGR5, LHPP, LIMK2, LIPT2, LPAR6, LRIG1, LYPLAL1, LYSMD2, LZTS2, MACROD1, MAGED1, MAN2A2, MARCKSL1, MARVELD1, MBP, MCC, MCM2, MCM3, MCM4, MCM5, MCM6, MCM7, MCM8, MDN1, MECOM, MECP2, METTL15, MEX3A, MFGE8, MGA, MIF, MIS18BP1, MLH3, MLXIP, MPP3, MPZL1, MPZL3, MRTFB, MSH2, MSI1, MTUS1, MYC, MYCBP2, MYCL, MYO1B, NAP1L1, NAPEPLD, NAV1, NCOR2, NEIL1, NEMP1, NFIA, NFIB, NFIC, NGEF, NHP2, NME4, NMRAL1, NOD1, NOTCH1, NOXA1, NR2E3, NRG4, NRM, NRN1, NRTN, NSD2, NSMF, NT5C3B, NUBPL, NUP210, NUSAP1, OBI1, OLFM4, PAICS, PALB2, PBLD, PBX1, PCDH8, PCK2, PDE3B, PDE8B, PDGFA, PDP1, PDS5B, PDXK, PELI2, PHC1, PHF20, PHF6, PHGDH, PHLDB2, PHLPP1, PICALM, PIERCE2, PKIG, PLA2G4A, PLCE1, PLEKHB1, PLPP3, PLSCR3, PLXNB1, PNPLA7, POGK, POGLUT1, POLA2, POLE, POLI, POLR1A, POLR1E, POU2F1, PPAT, PPM1F, PPP1R1B, PPP1R9A, PRELP, PRKACB, PRKD3, PROM1, PRPF40B, PRRC2B, PRSS23, PSD3, PSIP1, PSRC1, PTPRM, PTPRO, PTPRS, RAD50, RAD51B, RASA3, RASL11B, RASSF4, RASSF5, RBM38, RCCD1, RDH16, RGCC, RGMB, RGS12, RHBDF1, RHOBTB3, RIDA, RNF2, RNF32, RNF43, RPA2, RPRD1A, RRP1B, RTN4, S100PBP, SCML4, SCN2B, SDSL, SEMA3B, SEMA7A, SEPTIN6, SESN3, SFRP5, SGK1, SHISA2, SINHCAF, SIPA1L1, SLC12A2, SLC14A1, SLC16A13, SLC19A2, SLC1A3, SLC23A3, SLC25A4, SLC27A1, SLC39A10, SLC44A2, SLCO3A1, SMAD5, SMARCD3, SMO, SMOC2, SMPX, SNTB2, SNX10, SOAT1, SORBS2, SORCS2, SOX4, SOX9, SP5, SPATA13, SPATA24, SPICE1, SPIDR, SPIN1, SRL, STK39, STMN1, SUN2, SURF2, SYCN, TBC1D19, TBC1D4, TBC1D9, TCAF1, TCAF2, TCF7, TEAD2, TEX9, TFPI, TGIF1, TGIF2, THUMPD2, TIA1, TIAM1, TIFA, TIMELESS, TIPE1, TLE3, TLR2, TMEM131L, TMEM132A, TMEM237, TMEM9, TMX4, TNFRSF19, TNFSF10, TNS3, TNS4, TP53BP1, TRIM24, TRIM28, TRIM32, TRIM37, TRIM44, TRIT1, TSPAN5, TTC21B, TTC23, TTK, TTPA, TUBB2B, TXNDC16, UHRF2, UNG, UROD, UTRN, VDR, VGLL4, VNN1, WDR35, WDR55, WDR90, WEE1, WWP1, WWTR1, XPC, XRCC5, XXYLT1, YAP1, ZBTB12, ZBTB25, ZBTB38, ZC3HAV1L, ZFHX3, ZFP90, ZMYM1, ZMYM2, ZMYM3, ZMYM4, ZNF12, ZNF22, ZNF24, ZNF280C, ZNF280D, ZNF292, ZNF318, ZNF346, ZNF397, ZNF451, ZNF462, ZNF48, ZNF496, ZNF503, ZNF512, ZNF566, ZNF618, ZNF629, ZNF704, ZNF740, ZNRF3, ZRANB3
Column: HEP-73-247-s002.xlsx-ISC_Signature_List-Gene_Name
Caption: expressed in intestinal stem cells and liver progenitor cells (Supporting Fig. S6E; Supporting File **S5**)  File S5  Click here for additional data file

Genes (152): ADNP, AFAP1, AFAP1L1, APP, ARHGAP35, ARHGAP39, ASPM, ATP11A, ATRX, AXIN2, BAG2, BRCA2, CA12, CACHD1, CBX2, CCDC18, CCNB1, CD320, CDCA5, CDCA7, CDK6, CENPF, CERS6, CHEK1, CIBAR1, CKAP2, CLCA4, CLIC4, CNN3, CSNK1E, DOCK11, DTL, DTX4, EHF, ELL3, ENPP1, EPHB2, EPHB3, ERI2, ESCO2, FADS1, FHDC1, FLNA, FMNL2, FSTL1, FZD7, GINS1, GINS4, GRAMD1A, GTF2I, HELLS, HMGA1, HMGA2, HMGB3, IFFO2, ILF3, INCENP, KCNE3, KIF20A, KLHL24, KLHL8, KRT23, L3MBTL3, LGR5, MBP, MCC, MCM2, MCM4, MCM5, MCM6, MCM7, MCM8, MECOM, MEX3A, MFGE8, MGA, MLXIP, MRTFB, MSH2, MYC, NAP1L1, NAV1, NCOR2, NEMP1, NME4, NSD2, NUP210, NUSAP1, PAICS, PHF6, PHGDH, PHLDB2, PLCE1, PLSCR3, POGLUT1, POLE, POLR1A, PPAT, PPM1F, PRKD3, PROM1, PRSS23, PSD3, PSRC1, RCCD1, RHOBTB3, RNF43, SEMA7A, SESN3, SINHCAF, SLC12A2, SLC39A10, SMAD5, SMO, SNTB2, SORCS2, SOX4, SPICE1, SPIN1, STMN1, TCF7, TEAD2, TIA1, TIFA, TIMELESS, TIPE1, TMEM131L, TMEM132A, TMEM237, TNFRSF19, TNS3, TNS4, TRIM24, TRIM32, TSPAN5, TTK, TUBB2B, UNG, UTRN, XRCC5, XXYLT1, ZC3HAV1L, ZMYM1, ZMYM4, ZNF280C, ZNF292, ZNF346, ZNF451, ZNF462, ZNF496, ZNRF3, ZRANB3
Column: HEP-73-247-s002.xlsx-EHBD_Organoids_Upreg_Overlap-PancD_Organoids
Caption: expressed in intestinal stem cells and liver progenitor cells (Supporting Fig. S6E; Supporting File **S5**)  File S5  Click here for additional data file

Genes (153): ADNP, AFAP1, AFAP1L1, APP, ARHGAP35, ARHGAP39, ASPM, ATP11A, ATRX, AXIN2, BAG2, BRCA2, CA12, CACHD1, CBX2, CCDC18, CCNB1, CD320, CDCA5, CDCA7, CDK6, CENPF, CERS6, CHEK1, CIBAR1, CKAP2, CLCA4, CLIC4, CNN3, CSNK1E, DOCK11, DTL, DTX4, EHF, ELL3, ENPP1, EPHB2, EPHB3, ERI2, ESCO2, FADS1, FHDC1, FLNA, FMNL2, FSTL1, FZD7, GINS1, GINS4, GRAMD1A, GTF2I, HELLS, HMGA1, HMGA2, HMGB3, IFFO2, ILF3, INCENP, KCNE3, KIF20A, KLHL24, KLHL8, KRT23, L3MBTL3, LGR5, MBP, MCC, MCM2, MCM4, MCM5, MCM6, MCM7, MCM8, MECOM, MEX3A, MFGE8, MGA, MLXIP, MRTFB, MSH2, MYC, NAP1L1, NAV1, NCOR2, NEMP1, NME4, NSD2, NUP210, NUSAP1, PAICS, PHF6, PHGDH, PHLDB2, PLCE1, PLSCR3, POGLUT1, POLE, POLR1A, PPAT, PPM1F, PRKD3, PROM1, PRRC2B, PRSS23, PSD3, PSRC1, RCCD1, RHOBTB3, RNF43, SEMA7A, SESN3, SINHCAF, SLC12A2, SLC39A10, SMAD5, SMO, SNTB2, SORCS2, SOX4, SPICE1, SPIN1, STMN1, TCF7, TEAD2, TIA1, TIFA, TIMELESS, TIPE1, TMEM131L, TMEM132A, TMEM237, TNFRSF19, TNS3, TNS4, TRIM24, TRIM32, TSPAN5, TTK, TUBB2B, UNG, UTRN, XRCC5, XXYLT1, ZC3HAV1L, ZMYM1, ZMYM4, ZNF280C, ZNF292, ZNF346, ZNF451, ZNF462, ZNF496, ZNRF3, ZRANB3
Column: HEP-73-247-s002.xlsx-EHBD_Organoids_Upreg_Overlap-Unnamed_1
Caption: expressed in intestinal stem cells and liver progenitor cells (Supporting Fig. S6E; Supporting File **S5**)  File S5  Click here for additional data file

Genes (126): AFAP1, APP, ARHGAP39, ASPM, ATP11A, ATRX, AXIN2, BRCA2, CA12, CACHD1, CBX2, CCNB1, CD320, CDCA5, CDCA7, CDK6, CENPF, CERS6, CHEK1, CHEK2, CIBAR1, CKAP2, CLCA4, CLIC4, CSNK1E, DDB2, DNAJC9, DTL, DTX4, EHF, EMP2, ENPP1, EPHB3, ESCO2, FADS1, FGD1, FLNA, FMNL2, FRAS1, FSTL1, GINS1, GINS4, GRAMD1A, HELLS, HMGA1, HMGA2, HMGB3, IFFO2, IFITM2, IFITM3, IL17RD, ILF3, INCENP, ISYNA1, ITGA1, KCNE3, KIF20A, KLHL8, KRT23, L3MBTL3, LGR5, MARVELD1, MCM2, MCM3, MCM4, MCM6, MCM7, MCM8, MECOM, MEX3A, MFGE8, MRTFB, MSH2, MYC, NAP1L1, NEMP1, NME4, NRM, NSD2, NUBPL, NUSAP1, PBLD, PHF6, PHGDH, PHLDB2, PHLPP1, PLA2G4A, PLCE1, PLSCR3, PPAT, PRKD3, PROM1, PRSS23, PSD3, PSRC1, RCCD1, RHOBTB3, RNF43, SINHCAF, SMAD5, SMO, SOX4, SP5, STMN1, TCF7, TEAD2, TGIF2, TIA1, TIFA, TIPE1, TMEM132A, TMEM237, TNS3, TNS4, TSPAN5, TTK, TUBB2B, TXNDC16, XXYLT1, ZC3HAV1L, ZMYM1, ZNF280C, ZNF451, ZNF496, ZNF503, ZNRF3
Column: HEP-73-247-s002.xlsx-EHBD_Organoids_Upreg_Overlap-GBD_Organoids; HEP-73-247-s002.xlsx-EHBD_Organoids_Upreg_Overlap-Unnamed_4
Caption: expressed in intestinal stem cells and liver progenitor cells (Supporting Fig. S6E; Supporting File **S5**)  File S5  Click here for additional data file

Genes (134): AFAP1, ALDH7A1, APP, ARHGAP39, ARHGEF4, ARL4C, ASCL2, ASPM, AXIN2, BAG2, BCKDHB, BRCA2, CA12, CABCOCO1, CACHD1, CBX2, CCDC18, CCNB1, CD320, CDCA5, CDCA7, CDK6, CENPF, CERS6, CHEK1, CHEK2, CKAP2, CLCA4, CLIC4, CSNK1E, DDB2, DNAJC9, DTD1, DTL, ELL3, EMP2, ENPP1, EPHB2, EPHB3, ESCO2, FADS1, FAM216A, FGD1, FLNA, FMNL2, FSTL1, FZD2, FZD7, GINS1, GINS4, GPER1, GRAMD1A, HELLS, HMGA1, HMGA2, HMGB3, IFFO2, IFITM2, IFITM3, IL17RD, INCENP, ITGA1, KIF20A, KRT23, L3MBTL3, LGR5, MARVELD1, MCC, MCM2, MCM3, MCM4, MCM5, MCM6, MCM7, MCM8, MECOM, MEX3A, MFGE8, MIF, MIS18BP1, MYC, NAP1L1, NAV1, NEMP1, NME4, NRM, NSD2, NUP210, NUSAP1, PAICS, PHF6, PHGDH, PHLDB2, PLA2G4A, PLCE1, PLSCR3, POLA2, POLR1E, PPAT, PPM1F, PRKD3, PROM1, PRSS23, PSD3, PSRC1, RCCD1, RHOBTB3, RNF43, SEMA7A, SLC12A2, SMO, SORCS2, SOX4, SP5, STMN1, TCF7, TEAD2, TIFA, TIPE1, TMEM131L, TMEM132A, TMEM237, TNS3, TNS4, TRIM24, TRIM37, TSPAN5, TTK, TUBB2B, XXYLT1, ZC3HAV1L, ZNF496, ZNF503, ZNRF3
Column: HEP-73-247-s002.xlsx-EHBD_Organoids_Upreg_Overlap-CBD_Organoids; HEP-73-247-s002.xlsx-EHBD_Organoids_Upreg_Overlap-Unnamed_7
Caption: expressed in intestinal stem cells and liver progenitor cells (Supporting Fig. S6E; Supporting File **S5**)  File S5  Click here for additional data file

Genes (135): AFAP1, APP, ARHGAP39, ASPM, ATP11A, ATRX, AXIN2, BAG2, BRCA2, CA12, CACHD1, CBX2, CCDC18, CCNB1, CD320, CDCA5, CDCA7, CDK6, CENPF, CERS6, CHEK1, CHEK2, CIBAR1, CKAP2, CLCA4, CLIC4, CSNK1E, DDB2, DNAJC9, DTL, DTX4, EHF, ELL3, EMP2, ENPP1, EPHB2, EPHB3, ESCO2, FADS1, FGD1, FLNA, FMNL2, FSTL1, FZD7, GINS1, GINS4, GRAMD1A, HELLS, HMGA1, HMGA2, HMGB3, IFFO2, IFITM2, IFITM3, IL17RD, ILF3, INCENP, ITGA1, KCNE3, KIF20A, KLHL8, KRT23, L3MBTL3, LGR5, MARVELD1, MCC, MCM2, MCM3, MCM4, MCM5, MCM6, MCM7, MCM8, MECOM, MEX3A, MFGE8, MRTFB, MSH2, MYC, NAP1L1, NAV1, NEMP1, NME4, NRM, NSD2, NUP210, NUSAP1, PAICS, PHF6, PHGDH, PHLDB2, PLA2G4A, PLCE1, PLSCR3, PPAT, PPM1F, PRKD3, PROM1, PRSS23, PSD3, PSRC1, RCCD1, RHOBTB3, RNF43, SEMA7A, SINHCAF, SLC12A2, SMAD5, SMO, SORCS2, SOX4, SP5, STMN1, TCF7, TEAD2, TIA1, TIFA, TIPE1, TMEM131L, TMEM132A, TMEM237, TNS3, TNS4, TRIM24, TSPAN5, TTK, TUBB2B, XXYLT1, ZC3HAV1L, ZMYM1, ZNF280C, ZNF451, ZNF496, ZNF503, ZNRF3
Column: HEP-73-247-s002.xlsx-EHBD_Organoids_Upreg_Overlap-Overlap_in_at_least_two_EHBD_Organoid_types; HEP-73-247-s002.xlsx-EHBD_Organoids_Upreg_Overlap-Unnamed_10
Caption: expressed in intestinal stem cells and liver progenitor cells (Supporting Fig. S6E; Supporting File **S5**)  File S5  Click here for additional data file

Genes (1451): AADAT, AASDH, ABCA1, ABCA9, ABCB6, ABCC2, ACAT1, ACAT2, ACER2, ACHE, ACKR2, ACOT4, ACSL5, ACTA2, ACTB, ADAMTS7, ADAMTSL2, ADAP2, ADCY5, ADD3, ADGB, ADGRA1, ADGRA3, ADGRB3, ADGRE5, ADGRF5, ADGRG2, ADGRV1, ADH1C, ADRA2A, AFAP1L2, AFF1, AHNAK, AHR, AIF1, AIFM2, AJAP1, AJM1, AK1, AKAP5, AKR1B1, AKR1B10, AKR1B15, AKR1C2, AKR1C3, AKR1C4, AKR7A3, ALDH1A3, ALG3, ALKAL1, ALMS1, ALOX12B, ALOX15B, ALOXE3, ALPI, ALPK3, AMBP, AMER2, AMY2A, ANGPTL3, ANK1, ANK2, ANKRD12, ANKRD18A, ANKRD18B, ANKRD30BL, ANKRD36C, ANKRD44, ANKRD65, ANLN, ANO3, AOX1, APBB1IP, APCDD1, APLP1, APOA1, APOC1, APOC2, APOD, APOE, AQP2, AQP3, AQP7, ARB2A, ARC, ARFGEF3, ARHGAP10, ARHGAP32, ARHGAP40, ARHGAP42, ARHGEF10, ARHGEF12, ARHGEF28, ARHGEF3, ARL11, ARPP21, ARSL, ART3, ARTN, ARVCF, AS3MT, ASGR2, ASH1L, ASPG, ASPHD1, ASPM, ASTN1, ATF3, ATG2B, ATOH8, ATP11A, ATP13A5, ATP1A2, ATP1B3, ATP5MC3, ATP5MK, ATP8A1, ATP9A, ATRX, AURKB, AVPI1, AVPR1B, AXDND1, AZGP1, B3GAT1, B4GALNT2, B4GALT6, BAG3, BARD1, BARX1, BATF, BATF3, BAZ2B, BBOX1, BCAS1, BCHE, BCO1, BDKRB1, BDNF, BEGAIN, BEND7, BEST1, BHLHA15, BICC1, BLOC1S3, BMP2, BMPR1B, BOLA2B, BPIFB1, BRCA2, BRINP2, BRWD3, BST1, BTBD18, BTBD19, BTK, BTNL9, C1QC, C1orf122, C2CD4A, C2CD4B, C2CD4C, C2orf72, C3AR1, C4BPA, C4BPB, C4orf17, C6, C8A, C8B, C8G, C8orf74, C9orf153, CA4, CA9, CACHD1, CACNA1F, CACNA2D4, CALB1, CALB2, CALCRL, CALD1, CALN1, CAMK1G, CAPN13, CAPN9, CARD9, CARNS1, CASP4, CASR, CATSPER1, CATSPERE, CBLIF, CBR1, CCDC167, CCDC33, CCDC38, CCDC80, CCDC85B, CCDC88B, CCL14, CCL15, CCL2, CCL22, CCL28, CCL8, CCN2, CCNA1, CCP110, CD14, CD163, CD276, CD33, CD34, CD4, CD59, CDC20, CDC45, CDC6, CDCA3, CDCA7, CDH2, CDH23, CDH6, CDK1, CDK17, CDK6, CDKL1, CDKN1C, CDX2, CEACAM19, CEACAM20, CEACAM7, CEL, CELA2A, CELA2B, CELA3B, CELSR2, CENPA, CENPE, CEP295NL, CEP55, CFAP99, CFD, CGNL1, CHCHD10, CHD3, CHPF, CHST13, CHST3, CHST7, CHST8, CHSY3, CKMT1A, CKMT2, CKS1B, CLCNKB, CLDN10, CLDN15, CLDN16, CLDN9, CLEC17A, CLGN, CLIC5, CLTCL1, CLTRN, CMTM7, CNNM1, CNR1, CNTN4, CNTNAP2, CNTNAP5, COL14A1, COL18A1, COL4A6, COL9A2, COLGALT2, COPE, COPZ2, CORO2B, CORO6, COTL1, COX5A, COX6A1, COX6B1, COX6C, COX8A, COXFA4, COXFA4L3, CPA1, CPA2, CPB1, CPD, CPEB2, CPEB4, CPLANE1, CPNE4, CPNE8, CPVL, CRACR2A, CREB3L1, CREB3L3, CREBBP, CRIP2, CRISP3, CRLF2, CSF1, CSRNP1, CST1, CST2, CST6, CTF1, CTLA4, CTRB1, CTRB2, CTRC, CTSE, CTSL, CTTNBP2, CTXND1, CX3CR1, CXCL1, CXCL2, CXCL3, CXCL6, CXCL8, CXXC4, CYB5R2, CYBB, CYBRD1, CYP17A1, CYP19A1, CYP1B1, CYP26B1, CYP27A1, CYP2A13, CYP2C19, CYP2C8, CYP2C9, CYP2S1, CYP3A7, CYP4A11, CYP4A22, CYP4F2, CYP8B1, CYS1, CYTL1, DAAM1, DACT2, DAPK1, DBN1, DCAF12L1, DCHS2, DCN, DEPDC1, DEPDC1B, DERL3, DESI1, DGKB, DIAPH3, DIXDC1, DLEC1, DLEU7, DMKN, DMRTA1, DNAH5, DNAH9, DNAI3, DNAJB9, DNAJC6, DNASE1, DNLZ, DOC2B, DOCK9, DOK3, DPF3, DPP4, DPY19L4, DSCAML1, DSEL, DUSP16, DUSP4, DYNC1I1, DYNLT3, DZIP1, EAF2, EBF1, EBF4, EBP, ECM1, EDAR, EDN1, EEF1A2, EFEMP2, EGF, EHD2, EHF, ELAPOR1, ELF5, ELL3, ELOVL5, EMC1, EMX2, ENC1, ENO1, ENO2, ENPP2, ENTPD3, ENTREP1, EPB41L2, EPHA2, EPHA7, EPHB6, EPHX3, EPPK1, ERBB3, ERC1, ERF, ERVW-1, ESPL1, ESPN, ESRRG, ETV2, EVC, EVPLL, EYS, F12, F2, F3, FABP3, FABP5, FADS1, FADS2, FAM110B, FAM162A, FAM169A, FAM171B, FAM20A, FAM217A, FAM221B, FAM3C, FAM86B2, FAM89A, FAR2, FBXO17, FBXO21, FCER1G, FCGR1A, FCGRT, FER1L6, FFAR4, FGF12, FGF13, FGFR1, FHIP1A, FIBCD1, FICD, FJX1, FKBP11, FLRT2, FLRT3, FMO1, FMO2, FMO3, FN1, FNDC10, FNDC4, FOLH1, FOLR1, FOSB, FOSL2, FOXA3, FOXB1, FOXC1, FOXC2, FOXJ1, FOXL1, FOXP2, FOXQ1, FRAS1, FREM1, FREM2, FRS2, FSCN1, FSCN3, FST, FSTL4, FUOM, FZD2, FZD3, GABRA5, GABRP, GADD45G, GAL3ST1, GAL3ST2, GAL3ST4, GALNT14, GALNT4, GAPDH, GARS1, GAS2, GATA4, GATA5, GATM, GBGT1, GCAT, GCC2, GEM, GGCT, GGH, GIMD1, GINS3, GJA1, GJC2, GLDN, GLI2, GLIS3, GLUD2, GLYATL2, GOLGA8O, GPC3, GPC4, GPC6, GPIHBP1, GPR155, GPR157, GPR34, GPR82, GPR84, GPRC5A, GPRC5B, GPRIN3, GPT2, GPX1, GPX3, GRAMD1C, GRAMD2A, GRB14, GRIA3, GRIN2D, GRIP1, GRM3, GRM5, GRM8, GSG1L, GTSE1, GUCA2A, GUCY1A2, GUCY2C, H2BC9, H4C11, HACD1, HAMP, HAP1, HAVCR1, HCK, HCN1, HDGFL3, HECW1, HIGD1A, HIPK2, HIPK3, HIVEP1, HIVEP2, HJURP, HLA-DQA1, HMCN1, HMCN2, HMGB3, HMGCR, HMMR, HMOX1, HMOX2, HMX2, HMX3, HOXB2, HOXB3, HPGDS, HPX, HR, HRCT1, HRK, HS3ST2, HS6ST2, HSPA12A, HSPA13, HSPA5, HTR1D, HTR2B, HTRA1, HUNK, HYAL1, HYAL4, IBSP, ID1, ID4, IDH1, IDH2, IFFO2, IFI27, IFI30, IFI6, IFIT1, IFNE, IGF2BP3, IGFALS, IGFBP6, IGSF21, IGSF5, IGSF6, IKZF2, IL17RD, IL1RAPL2, IL6ST, IMPA2, IMPDH1, INKA1, INSC, INSIG1, IQCE, IQCN, IQGAP3, IQSEC3, IRAK1BP1, IRX5, ISG15, ISG20, ISL1, ISYNA1, ITGA11, ITGB2, ITGB4, ITIH6, ITM2C, ITPKA, ITPR2, ITPRID1, JAG1, JDP2, JPH1, JUN, JUND, KANK2, KANSL1L, KAT2B, KBTBD11, KCNC4, KCNH8, KCNIP3, KCNJ12, KCNJ3, KCNJ5, KCNK13, KCNK15, KCNMA1, KCNMB4, KCNN4, KCNQ3, KCNS1, KCTD8, KDM6B, KIAA1549L, KIAA1614, KIAA1755, KIF13B, KIF18B, KIF26B, KIF3C, KIFAP3, KLC3, KLF10, KLF4, KLHDC8A, KLHL11, KLHL35, KLK11, KLK12, KLK13, KLK8, KMT2A, KNG1, KPNA7, KRABD1, KRT6A, KRT78, KRT86, L3HYPDH, LAMB4, LAMP3, LANCL3, LAT2, LCA5, LDHB, LEAP2, LGALS1, LGALS9, LGR5, LHFPL2, LIFR, LILRA2, LILRB1, LILRB4, LIPG, LIPH, LIPT2, LNPK, LOC102724428, LOXL1, LOXL3, LOXL4, LPA, LPAR3, LPAR5, LPAR6, LPIN1, LPIN2, LRATD1, LRFN5, LRP1B, LRP3, LRP8, LRRC2, LRRC25, LRRC36, LRRN3, LRRTM2, LSMEM2, LSS, LTBP1, LTBP2, LY75-CD302, LY96, LYL1, LYPD1, LYPD2, LYPD3, LYZ, MAB21L3, MAD2L2, MADCAM1, MAGED4B, MAGI1, MAMDC2, MANF, MAP1B, MAP2K6, MAP3K4, MAP7D2, MAPK11, MAPK12, MAPK8IP2, MARCHF1, MARCO, MARK1, MASP1, MAST4, MATN2, MBOAT2, MBOAT4, MCF2, MCUB, MCUR1, ME1, MECOM, MEI4, MEIS1, MEIS2, MELTF, MFSD2A, MGAM2, MGST2, MICAL3, MID1, MIF, MILR1, MLF1, MLIP, MMP3, MMP7, MND1, MOCOS, MOCS1, MOGAT1, MPC1, MPHOSPH10, MPV17L, MPV17L2, MRAS, MROH2A, MS4A3, MS4A6A, MSMO1, MSRB1, MT1G, MTFP1, MTMR2, MTSS1, MTUS2, MUC15, MUC16, MUC6, MVD, MYADM, MYB, MYBL2, MYDGF, MYH1, MYH14, MYL9, MYO1B, MZT2B, N4BP3, NAB1, NACAD, NAGS, NAT8, NBPF12, NBPF14, NBPF15, NBPF19, NBPF20, NCAN, NCAPH, NCF1, NCKAP5, NCOA2, NCOA3, NCOA7, NDUFA1, NDUFA12, NEB, NEBL, NEDD9, NEFH, NEGR1, NEK2, NES, NET1, NETO2, NEU4, NFAT5, NFIA, NFIX, NFKB2, NFKBIA, NHERF2, NHSL1, NICOL1, NID1, NKPD1, NKX3-1, NLGN1, NLRC4, NLRP9, NOTCH3, NPC2, NPIPB9, NPL, NQO2, NR1D2, NR1I2, NR3C2, NR4A1, NR4A2, NRCAM, NRG1, NRG2, NRGN, NTN4, NUCB2, NUDT19, NUDT4, NUPR1, NUTM1, NXN, ODAM, ODC1, OGDHL, OLFM4, OLFML3, ONECUT3, OR2L13, OSGIN1, OTC, OTOG, OTUD3, OTX1, P2RY12, P2RY13, P2RY2, PACSIN1, PALD1, PALLD, PAQR8, PARD3B, PAX2, PAX8, PBK, PCDH17, PCDH20, PCDH7, PCDH9, PCDHGB4, PCP4, PCSK1, PCSK1N, PCSK9, PDE10A, PDE1A, PDE1C, PDE3A, PDE6B, PDGFC, PDLIM1, PDLIM4, PDP1, PEAR1, PEPD, PER2, PFN2, PGA3, PGAP1, PGC, PGGHG, PHACTR1, PHLPP1, PHYHIPL, PI3, PIK3C2G, PIK3CA, PIP4P2, PIP5K1B, PKM, PLA2G10, PLA2G1B, PLA2G2F, PLA2G3, PLAC9, PLAT, PLAU, PLCB1, PLCB4, PLCE1, PLCH1, PLCXD1, PLD1, PLEKHA4, PLEKHG5, PLEKHG7, PLEKHJ1, PLEKHN1, PLEKHO1, PLIN1, PLIN2, PLOD2, PLPPR1, PLPPR4, PLXNB3, PML, PMP2, PNLIPRP1, PNPLA1, PNPLA3, PODXL2, POF1B, POMK, PON3, POPDC1, POU2F3, POU3F4, POU6F2, PPIB, PPP1R10, PPP1R12B, PPP1R14C, PPP1R14D, PPP1R1B, PPP1R3G, PPP2R1B, PPP2R2C, PRAF2, PRAM1, PRAP1, PRDM16, PRDM5, PRDM8, PRICKLE1, PRKACB, PRKCI, PRKG1, PRLHR, PROCR, PRR18, PRSS1, PRSS41, PRTG, PRX, PRXL2A, PSAPL1, PSAT1, PSMD14, PTAFR, PTBP3, PTCH2, PTGER3, PTGS1, PTH2R, PTK7, PTN, PTPN13, PTPRR, PTPRT, PTPRU, PWWP3B, PYCARD, PYCR1, PYCR3, PYGL, QPCTL, QSOX1, RAB37, RAB3IL1, RAB42, RALA, RALGAPA2, RALGDS, RALGPS2, RAMP1, RAP1GAP, RAPGEF5, RARG, RARRES1, RARRES2, RASA4, RASA4B, RASAL1, RASEF, RASGEF1A, RASGEF1B, RASL11A, RASSF10, RASSF4, RASSF9, RBM24, RBMS2, RC3H1, RDH10, RDH12, RDH16, REEP6, REL, RELL2, RELN, REM2, REPS2, RERG, RETN, REV3L, RFTN2, RGPD6, RGR, RGS10, RGS16, RHEX, RHOB, RHOV, RIPK3, RNASE1, RNASE2, RNF122, RNF150, RNF43, ROBO1, ROM1, ROR1, RPL17-C18orf32, RPS17, RPS26, RPS6KA5, RRAD, RREB1, RRM2, RTL8B, RTN1, RTN4RL2, RUMY1, S100A16, S100A4, SACK1A, SACS, SALL1, SAMD13, SAMD5, SAMM50, SCD5, SCGB2A1, SCGB3A1, SCHIP1, SCN1B, SCN2A, SCN2B, SCNN1A, SCNN1B, SCUBE3, SDF2L1, SDR16C5, SEC61G, SECISBP2L, SELENOM, SEMA3B, SEMA3C, SEMA3E, SEMA4G, SEMA5A, SERPINA10, SERPINA3, SERPINA5, SERPINA7, SERPINE2, SERPINE3, SERPINF1, SERTAD1, SERTAD4, SETBP1, SFN, SGK2, SGMS2, SHANK2, SHISA2, SHISA4, SHMT2, SHOX2, SIGLEC8, SIGLEC9, SIK1, SIL1, SIRT1, SKIL, SLAIN1, SLC10A1, SLC10A2, SLC12A8, SLC13A1, SLC13A4, SLC15A3, SLC16A1, SLC16A13, SLC16A14, SLC1A4, SLC1A7, SLC22A10, SLC22A9, SLC23A1, SLC25A42, SLC25A48, SLC26A3, SLC26A4, SLC27A2, SLC27A4, SLC28A2, SLC29A4, SLC2A5, SLC2A6, SLC30A2, SLC35F2, SLC38A11, SLC39A8, SLC45A3, SLC4A4, SLC51A, SLC60A1, SLC67A2, SLC6A1, SLC6A14, SLC6A15, SLC6A3, SLC7A9, SLC9A2, SLC9A4, SLC9B2, SLC9C2, SLCO1B3, SLCO4C1, SLF1, SLFNL1, SLX1B, SMAD6, SMAD9, SMCHD1, SMCO2, SNAP25, SNCG, SNED1, SOD3, SORBS1, SORBS2, SOSTDC1, SOWAHD, SOX13, SOX17, SOX21, SOX8, SOX9, SP4, SPATA31G1, SPATC1L, SPC24, SPDEF, SPECC1, SPECC1L, SPI1, SPINK9, SPIRE1, SPIRE2, SPMIP6, SPON1, SPP1, SPRR1A, SPRR1B, SPRR3, SPTSSB, SQLE, SRGAP2B, SRGAP2C, SRL, SRPX2, SRXN1, SSTR1, ST3GAL5, ST3GAL6, ST6GAL1, ST6GAL2, ST6GALNAC4, ST8SIA3, STAB1, STAC, STEAP1, STEAP3, STEAP4, STK32A, STMND1, STOML1, STOX2, STRIP2, STXBP6, STYXL2, SULF2, SULT4A1, SVIL, SYCE1L, SYCE2, SYCP2L, SYNDIG1, SYNE1, SYT12, SYT17, SYT6, SYTL2, SYTL5, TACC1, TACSTD2, TAFA4, TAL1, TCF7, TCHP, TCN1, TCN2, TDRD12, TEAD2, TENM1, TENT5A, TENT5B, TENT5C, TESC, TEX11, TEX26, TEX35, TFDP2, TFF1, TFF2, TFF3, TFR2, TGFB1I1, TGFB2, TGFBI, TGFBR3, TGM3, THEM5, THRB, THSD4, TIGD3, TIMM17A, TIMP4, TINAG, TIPARP, TIPE2, TKT, TLE2, TLL2, TMC2, TMED3, TMEM119, TMEM121B, TMEM132A, TMEM139, TMEM150B, TMEM151A, TMEM171, TMEM178A, TMEM255B, TMEM273, TMEM61, TMEM86A, TMEM88, TMIE, TMIGD3, TMPRSS3, TMPRSS6, TMSB10, TNF, TNFAIP3, TNFAIP8, TNFRSF11B, TNFRSF8, TNFSF13B, TNS1, TOMM40, TOMM40L, TOP2A, TPPP3, TPRG1L, TPST2, TPX2, TRABD2B, TREH, TREM2, TREML1, TRHDE, TRIB1, TRIB3, TRIM16, TRIM2, TRIM31, TRIM36, TRIM46, TRIM63, TRIM9, TRNP1, TROAP, TRPV2, TRPV4, TRPV6, TSKU, TSLP, TSPAN18, TSPAN5, TSPAN7, TSPO, TSPOAP1, TSSK4, TTBK2, TTC3, TTC7B, TTC9, TUBA4A, TUBAL3, TUBG1, TULP2, TULP4, TXK, TXN, TXNDC16, TYMP, TYRO3, TYROBP, TYW1B, UBD, UBE2T, UBR1, UCHL1, UCHL3, UGT1A6, UGT2B11, UGT2B28, UNC13A, UNC5B, UNC93A, UQCC5, USP13, USP53, USP9X, VCAN, VDR, VENTX, VEPH1, VGLL1, VIL1, VN1R1, VNN1, VNN2, VPS8, VSIG1, VSIG2, VSIG4, VWA2, WDFY3, WDFY4, WDR17, WDR7, WDR72, WDR77, WEE1, WFS1, WIPF3, WIPI1, WNK2, WNT4, WNT7B, WTIP, WWC2, XK, XKRX, XRN1, ZBED2, ZBED6, ZC3H12A, ZCWPW2, ZFHX4, ZFP36L2, ZIC1, ZNF331, ZNF33B, ZNF354C, ZNF385C, ZNF404, ZNF440, ZNF460, ZNF467, ZNF487, ZNF583, ZNF608, ZNF703, ZNF704, ZNF711, ZNF774, ZNF793, ZNF85, ZSWIM4, ZSWIM5, ZSWIM9, ZYX
Column: HEP-73-247-s010.xlsx-GBD_vs_CBD_Tissue_DGE-ENSG_ID
Caption: hormonal markers could be detected in PancD samples (i.e., pancreatic polypeptide, somatostatin; Supporting File **S1**)  File S1  Click here for additional data file

Paper: PMC8641381 (part 3 of 6)
